Paper: PMC5356640
Gene lists read by software from the paper's tables and supplementary files (Rummagene). Names were converted to human gene symbols, whatever the organism studied; row order is not kept.

Column: oncotarget-07-83987.nxml--Gene
Caption: Microarrays (SAM), a permutation-based method built on discriminating scores and their significance [36] identified **1**  Detailed list of the 56 protein coding genes presenting with differential CNVs distribution between ER and LRAMY2AHNRPUOR2T34OR2AK2IGKV3D-7GALNT5NFE2L2SNORA1MTERF4UBE2F-SCLYC2orf82PRR23BAADACDVL3CPN2SENP5MUC20HES1CSNK2B/CK2BBTNL2CCHCR1HIST1H1THLA-DRAHIST1H2BCHIS1H2AKKAAG1SERPINB1KHDC1GPR146ABHD11STX1AART5PRH1C1RPTMSDIABLOLRRC43EXOSC8OR4Q3TRAV-26-1TRAJ10TRAJ13RP11-468E2.6IGHVIII-2-1IGHVIII-16-1DCAF11CATSPER2NARFLHAS3CDH16CLEC18BLGALS9CLRG1ZNF414AC008686.1ADSL
Genes (42): CATSPER2, AADAC, PTMS, ZNF414, STX1A, SNORC, ADSL, H1-6, MTERF4, OR2AK2, DIABLO, EXOSC8, HLA-DRA, HES1, CDH16, ART5, LRG1, CPN2, BTNL2, LGALS9C, HAS3, OR2T34, DVL3, OR4Q3, AMY2A, CCHCR1, LRRC43, SENP5, GALNT5, DCAF11, GPR146, HNRNPU, SERPINB1, CLEC18B, CIAO3, PRR23B, C1R, MUC20, NFE2L2, ABHD11, PRH1, KHDC1
